Paper: PMC12102323
Source: Rummagene, which extracts columns of genes from supplementary tables. Genes are given as human symbols even where the study used another organism, and not in the table's order.

Column: 41467_2025_59945_MOESM3_ESM.xlsx-Supplementary_Data_17-Unnamed_1
Genes (226): ADAMTS13, ALKAL2, ALKBH5, AMIGO3, AMT, ANO3, ANXA2R, ANXA4, AP2A2, APEH, ARF3, ARHGAP33, ARIH2, ASPRV1, ASXL3, ATPAF2, BANK1, BCAS1, BCDIN3D, BDH2, BST1, C1QTNF7, C2orf42, C5orf34, CACFD1, CAMKV, CARD19, CC2D2A, CCDC13, CCDC134, CCDC71, CD151, CDHR4, CDK12, CDKAL1, CEBPZ, CENPM, CERS5, CHADL, CLEC4F, CLSTN2, COPS3, COX6B1, CRACR2B, CRIPTO, CSRNP3, CTSO, CYB561D2, CYP24A1, DAG1, DESI1, DNAJB7, DNTTIP1, DOK5, DRC3, DRG2, EIF2AK2, EIF4E3, ELP6, EP300, ERBB2, FAIM2, FAM120A, FAM120AOS, FBXL20, FBXL5, FEZ2, FOXP1, GAP43, GBGT1, GFPT1, GID4, GLIS3, GMCL1, GMPPB, GPATCH11, GPX1, GRB7, GSDMA, GSDMB, GTF2IRD2, GTF2IRD2B, GUCY1B1, HEATR5B, HEMK1, HIP1, HYAL3, IFRD2, IGFBP4, IGFLR1, IKZF3, INKA1, IP6K1, IRAK1BP1, KIF24, KIF9, KLHDC8B, KLHL18, KMT2B, L3MBTL2, LAMA2, LHFPL3, LIN37, LRRC2, LRRC3C, LTF, LYZL4, MAP4, MAP9, MAPKAPK3, MBOAT1, MCHR1, MED1, MED22, MED24, MEI1, MIEN1, MON1A, MPV17L, MSL1, MST1, MST1R, MUC6, MXD1, MYO15A, MYORG, NAA80, NCF1, NDUFA6, NDUFAF7, NICN1, NIM1K, NKX2-6, NKX3-1, NNT, NPC1, NT5M, NUDT2, ORMDL3, P4HTM, PARN, PEAK1, PEMT, PGAP3, PHF2, PHIP, PIGT, PLD6, PNMT, PPP1R1B, PRKD3, PRR20E, PSENEN, PSMD3, PTPRD, PUS7, QPCT, RAI1, RALGDS, RASD1, RBM5, RBM6, RFC2, RIOK3, RMC1, RNF123, RPL7A, RTP3, SCAP, SCAPER, SCN2A, SEPTIN3, SETD2, SH2D7, SH3YL1, SHMT1, SLC25A17, SLC25A37, SLC35D4, SLC35F4, SLC39A8, SMARCC1, SMARCE1, SMDT1, SNRNP27, SNU13, SPINK8, SPMIP6, SREBF1, ST13, STARD3, STRN, SURF1, SURF2, SURF4, SURF6, SUSD3, SYS1, TAF4B, TBC1D2B, TEF, THRB, TIMCC, TOM1L2, TOMM34, TOP3A, TPRG1, TRAIP, TRIM73, TRPS1, TSHZ2, TTC39C, U2AF1L4, UBA7, UBAP1, UBE2E1, UBE2E2, VIPR1, VIT, WDR6, WNK2, XPNPEP3, ZBED11, ZBTB35, ZBTB47, ZPBP2

Column: 41467_2025_59945_MOESM3_ESM.xlsx-Supplementary_Data_17-Unnamed_2
Genes (228): ADAMTS13, ALKAL2, ALKBH5, AMIGO3, AMT, ANO3, ANXA2R, ANXA4, AP2A2, APEH, ARF3, ARHGAP33, ARIH2, ASPRV1, ASXL3, ATPAF2, BANK1, BCAS1, BCDIN3D, BDH2, BST1, C1QTNF7, C2orf42, C5orf34, CACFD1, CAMKV, CARD19, CC2D2A, CCDC13, CCDC134, CCDC71, CD151, CDHR4, CDK12, CDKAL1, CEBPZ, CENPM, CERS5, CHADL, CLEC4F, CLSTN2, COPS3, COX6B1, CRACR2B, CRIPTO, CSRNP3, CTSO, CYB561D2, CYP24A1, DAG1, DESI1, DNAJB7, DNTTIP1, DOK5, DRC3, DRG2, EIF2AK2, EIF4E3, ELP6, EP300, ERBB2, FAIM2, FAM120A, FAM120AOS, FBXL20, FBXL5, FEZ2, FOXP1, GAP43, GBGT1, GFPT1, GID4, GLIS3, GMCL1, GMPPB, GPATCH11, GPX1, GRB7, GSDMA, GSDMB, GTF2I, GTF2IRD2, GTF2IRD2B, GUCY1B1, HEATR5B, HEMK1, HIP1, HYAL3, IFRD2, IGFBP4, IGFLR1, IKZF3, INKA1, IP6K1, IRAK1BP1, KIF24, KIF9, KLHDC8B, KLHL18, KMT2B, L3MBTL2, LAMA2, LHFPL3, LIN37, LRRC2, LRRC3C, LTF, LYZL4, MAP4, MAP9, MAPKAPK3, MBOAT1, MCHR1, MED1, MED22, MED24, MEI1, MIEN1, MON1A, MPV17L, MSL1, MST1, MST1R, MUC6, MXD1, MYO15A, MYORG, NCF1, NDUFA6, NDUFAF7, NICN1, NIM1K, NKX2-6, NKX3-1, NNT, NPC1, NT5M, NUDT2, ORMDL3, P4HTM, PARN, PEAK1, PEMT, PGAP3, PHF2, PHIP, PIGT, PLD6, PNMT, POM121C, PPP1R1B, PRKD3, PRR20E, PRSS50, PSENEN, PSMD3, PTPRD, PUS7, QPCT, RAI1, RALGDS, RASD1, RBM5, RBM6, RFC2, RIOK3, RMC1, RNF123, RPL7A, RTP3, SCAP, SCAPER, SCN2A, SEPTIN3, SETD2, SH2D7, SH3YL1, SHMT1, SLC25A17, SLC25A37, SLC35D4, SLC35F4, SLC39A8, SMARCC1, SMARCE1, SMDT1, SNRNP27, SNU13, SPINK8, SPMIP6, SREBF1, ST13, STARD3, STRN, SURF1, SURF2, SURF4, SURF6, SUSD3, SYS1, TAF4B, TBC1D2B, TEF, THRB, TIMCC, TOM1L2, TOMM34, TOP3A, TPRG1, TRAIP, TRIM73, TRPS1, TSHZ2, TTC39C, U2AF1L4, UBA7, UBAP1, UBE2E1, UBE2E2, VIPR1, VIT, WDR6, WNK2, XPNPEP3, ZBED11, ZBTB35, ZBTB47, ZPBP2

Column: 41467_2025_59945_MOESM3_ESM.xlsx-Supplementary_Data_17-Unnamed_9
Genes (227): ADAMTS13, ALKAL2, ALKBH5, AMIGO3, AMT, ANO3, ANXA2R, ANXA4, AP2A2, APEH, ARF3, ARHGAP33, ARIH2, ASPRV1, ASXL3, ATPAF2, BANK1, BCAS1, BCDIN3D, BDH2, BST1, C1QTNF7, C2orf42, C5orf34, CACFD1, CAMKV, CARD19, CC2D2A, CCDC13, CCDC134, CCDC71, CD151, CDHR4, CDK12, CDKAL1, CEBPZ, CENPM, CERS5, CHADL, CLEC4F, CLSTN2, COPS3, COX6B1, CRACR2B, CRIPTO, CSRNP3, CTSO, CYB561D2, CYP24A1, DAG1, DESI1, DNAJB7, DNTTIP1, DOK5, DRC3, DRG2, EIF2AK2, EIF4E3, ELP6, EP300, ERBB2, FAIM2, FAM120A, FAM120AOS, FBXL20, FBXL5, FEZ2, FNDC3A, FOXP1, GAP43, GBGT1, GFPT1, GID4, GLIS3, GMCL1, GMPPB, GPATCH11, GPX1, GRB7, GSDMA, GSDMB, GTF2I, GTF2IRD2, GTF2IRD2B, GUCY1B1, HEATR5B, HEMK1, HIP1, HYAL3, IFRD2, IGFBP4, IGFLR1, IKZF3, INKA1, IP6K1, IRAK1BP1, KIF24, KIF9, KLHDC8B, KLHL18, L3MBTL2, LAMA2, LHFPL3, LIN37, LRRC2, LRRC3C, LTF, LYZL4, MAP4, MAP9, MAPKAPK3, MBOAT1, MCHR1, MED1, MED22, MED24, MEI1, MIEN1, MON1A, MPV17L, MSL1, MST1, MST1R, MUC6, MXD1, MYO15A, MYORG, NCF1, NDUFA6, NDUFAF7, NICN1, NIM1K, NKX2-6, NKX3-1, NNT, NPC1, NT5M, NUDT2, ORMDL3, P4HTM, PARN, PEAK1, PEMT, PGAP3, PHF2, PHIP, PIGT, PLD6, PNMT, POM121C, PPP1R1B, PRKD3, PRR20E, PRSS50, PSENEN, PSMD3, PTPRD, PUS7, QPCT, RAI1, RALGDS, RASD1, RBM5, RBM6, RFC2, RIOK3, RMC1, RNF123, RPL7A, RTP3, SCAP, SCAPER, SCN2A, SETD2, SH2D7, SH3YL1, SHMT1, SLC25A17, SLC25A37, SLC35D4, SLC35F4, SLC39A8, SMARCC1, SMARCE1, SMDT1, SNRNP27, SNU13, SPINK8, SPMIP6, SREBF1, ST13, STARD3, STRN, SURF1, SURF2, SURF4, SURF6, SUSD3, SYS1, TAF4B, TBC1D2B, TEF, THRB, TIMCC, TOM1L2, TOMM34, TOP3A, TPRG1, TRAIP, TRIM73, TRPS1, TSHZ2, TTC39C, U2AF1L4, UBA7, UBAP1, UBE2E1, UBE2E2, VIPR1, VIT, WDR6, WNK2, XPNPEP3, ZBED11, ZBTB35, ZBTB47, ZPBP2

Column: 41467_2025_59945_MOESM3_ESM.xlsx-Supplementary_Data_18-Unnamed_1; 41467_2025_59945_MOESM3_ESM.xlsx-Supplementary_Data_18-Unnamed_10
Genes (40): ANK1, AUTS2, BCAS1, CASP9, CDKAL1, CNTN1, CPM, DOCK3, DPYD, ELP1, GAP43, GTF2IRD2, GUCY1B1, HCRTR2, HLA-B, HLA-C, HLA-DQA1, HLA-DQB1, KIF24, LAMA2, MXD1, NPC1, PARN, PEAK1, PHIP, RIOK2, RMC1, SCAP, SLC35F4, SLC39A8, SPATS2, STK33, THSD4, TMEM39B, TOM1L2, TRHDE, TRIM15, UBA6, UBE2E2, UPK3B

Column: 41467_2025_59945_MOESM3_ESM.xlsx-Supplementary_Data_19-Unnamed_1
Genes (95): ACVR2A, ADD3, AKAP3, ANKRD12, ARHGEF39, ATAD1, ATP13A1, BLTP3B, C19orf12, CA4, CADM2, CASP7, CC2D2B, CDK10, CIMAP1A, CSNK1G2, CSRNP2, CUEDC1, CXCL8, DDT, DDTL, DNMT3A, DNTT, EFHD2, ELOB, ENTPD1, ERBB2, ERBB3, EXTL2, FAM53A, FLOT2, FTCDNL1, GALK1, GEMIN4, GSDMB, GTF2IRD2B, HAAO, HMBS, IER3IP1, IKZF3, KAT2A, KLHL9, MAFF, MAP2K5, MBD5, MED1, METTL26, MIF, MS4A2, MYO9B, NBPF1, NCF1, NPIPA2, ORMDL3, PAPSS2, PDE9A, PDHX, PEMT, PHIP, PLA2G6, PLXNA4, PLXNB2, PNMT, PRAM1, PTBP3, RAB13, RBM6, RMC1, RNF112, RNFT1, SEPSECS, SETD4, SKIC2, SKOR1, SLC16A3, SLCO3A1, SMARCB1, SOFU1, SPATA33, SREBF1, SSH2, SUOX, TCTN3, TET3, TGS1, TRIM28, TRMT10B, TRPV5, TTC9C, WDR25, WNT7A, ZBTB35, ZHX2, ZNF768, ZNF853

Column: 41467_2025_59945_MOESM3_ESM.xlsx-Supplementary_Data_20-Unnamed_1
Genes (119): ABCF2, ACOT4, ACTN1, ADGRG1, ADORA2A, AFAP1, ATP1B3, ATP5PO, ATP6V1E2, ATP6V1G2, BCR, BMERB1, BRAT1, C18orf54, C1orf54, CCDC126, CCT2, CHMP3, CHST2, CLIP1, COG5, CPTP, CRIPT, CTDNEP1, DAB2IP, DHDDS, DHRS9, DHX57, DMWD, DNAJC3, DRAM2, DVL3, DYNC1I2, EIF2A, ELP2, EMB, EP300, ETF1, FAM161B, FBLL1, FOXN2, GJA3, GLI3, GMEB2, GPR180, GPX1, HMBS, HOXB7, HS3ST1, INKA1, INTS11, INVS, ISCA2, JMJD7, KCNJ2, KIAA0825, KIAA1328, KIZ, LMAN2, MDH1, MFHAS1, MIS18BP1, MRGBP, MST1R, NOMO1, OTUD6B, PHF21A, PHF5A, PLD4, PMF1, PPP1R11, PRKAG1, RBM6, RCOR1, RHEBL1, RHPN1, RMC1, RPS6KA1, RPS6KA2, SAR1B, SCAF11, SIDT2, SLC13A4, SLC39A6, SLC66A2, SMARCB1, STK35, STMP1, SUN1, SURF1, SWI5, TAGLN, TBC1D5, TCTN1, TEF, TGDS, THAP8, TJP3, TMEM81, TOB2, TPSB2, TTLL2, UACA, UBA7, UBE2F, UPB1, VLDLR, WDPCP, WDR7, WNT11, YWHAZ, ZBTB14, ZCWPW1, ZFR2, ZNF100, ZNF430, ZNF580, ZNF823, ZNF865

Column: 41467_2025_59945_MOESM3_ESM.xlsx-Supplementary_Data_21-Unnamed_1
Genes (130): ACTN1, ADORA2A, ALG10B, AMOTL1, ANGEL2, ANKRD27, AP3B1, ARMC3, ATP13A1, ATP1B3, ATP6V1E2, ATP6V1G2, ATRIP, BCL2L15, BTD, CA2, CAMTA1, CCDC59, CCSAP, CD247, CD47, CDC50B, CDC5L, CDK12, CHD4, CLDN10, CLDN5, COLQ, COQ10B, CREB3, CRYGS, DDAH2, DHX33, DNAAF11, DNAJC25, DNAJC3, EIF4A2, ERGIC1, ESYT2, FKBP15, FKBP9, FLACC1, FN3K, GBA2, GLTP, GMEB2, GYPE, HIBCH, HMBS, IMPA1, INKA1, INPP5E, LPAR5, LY6G6C, MADD, MAFB, MAP3K9, MARCHF10, MBNL2, MED6, METTL25, MPZ, MSRA, MST1, MVB12A, MVB12B, NCK2, NDUFC2, NLRP1, PARP6, PDGFC, PDHB, PEAK1, PEAR1, PER3, PHF14, PIGF, PIGN, PLAGL2, POM121, PPP2R3A, PRXL2A, PSMD4, RAB29, RAB4A, RBM6, RFTN2, RGP1, RHEBL1, RMC1, RPF2, RPIA, RPS6KA4, SAMD8, SEMA4F, SETD2, SIKE1, SLC35C1, SLC35E4, SLC39A3, SND1, SNRPB2, SPECC1L, SRPK2, SUMF1, SUSD2, SYNE1, SYNM, TADA2B, TCTN1, TGDS, TGFB3, THAP8, TMEM38B, TOP1MT, TPD52, TRPV4, TTC9, TYW1, UBA7, UBE2B, UBE2L6, UBE2O, UPB1, WDR53, WWOX, YWHAZ, ZFAND2A, ZNF395, ZNF778

Column: 41467_2025_59945_MOESM3_ESM.xlsx-Supplementary_Data_22-Unnamed_1; 41467_2025_59945_MOESM3_ESM.xlsx-Supplementary_Data_22-Unnamed_2
Genes (15): ERBB2, GSDMB, GTF2IRD2B, IKZF3, MED1, NCF1, ORMDL3, PEMT, PHIP, PNMT, RBM6, RMC1, SETD2, SREBF1, ZBTB35
